Source: Rummagene, which extracts columns of genes from supplementary tables. Genes are given as human symbols even where the study used another organism, and not in the table's order.

Genes (12): NF1, CDKN2A, TRAF7, TP53, H3-3B, STAG2, IDH1, ATRX, SUFU, PIK3R1, KDM6A, CIC
Column: 259_2023_6515_MOESM1_ESM.xlsx-MP22_1169_21A3-U251-Homo_sapiens_ensembl_v87_hg19_mRNA

Paper: PMC10881675
